Paper: PMC8578022
Source: Rummagene, which extracts columns of genes from supplementary tables. Genes are given as human symbols even where the study used another organism, and not in the table's order.

Column: Table1.CSV--Supplementary_Table_1_Description_of_315_Hypoxia-related_genes; Table1.CSV--Unnamed_2
Caption: Click here for additional data file
Genes (315): ABCB1, ACAT1, ADM, ADORA2B, AJUBA, AK2, AK3, ALDH1A1, ALDH1A3, ALDOA, ALDOC, ANGPT2, ANGPTL4, ANXA1, ANXA2, ANXA5, APEX1, ARHGAP5, ARNT, ARSL, ART1, BACE2, BATF3, BCL2L1, BCL2L2, BHLHE40, BHLHE41, BIK, BIRC2, BNIP3, BNIP3L, BPI, BTG1, CA12, CA9, CALD1, CCL2, CCNG2, CCT6A, CD99, CDK1, CDKN1A, CDKN1B, CITED2, CLK1, CNOT7, COL4A5, COL5A1, COL5A2, COL5A3, CP, CREBBP, CTSD, CUL2, CXCL8, CXCR4, DDIT3, DDIT4, DKC1, DR1, EDN1, EDN2, EFNA1, EGF, EGLN1, EGLN2, EGLN3, EGR1, EIF4A3, ELF3, ELL2, ELOB, ELOC, ENG, ENO1, ENO3, ENPEP, EP300, EPAS1, EPO, ERRFI1, ETS1, F3, FABP5, FGF3, FKBP4, FLT1, FN1, FOS, FTL, GAPDH, GBE1, GLRX, GPI, HAP1, HBP1, HDAC1, HDAC9, HERC3, HERPUD1, HGF, HIF1A, HIF1AN, HIF3A, HIGD1A, HILPDA, HK1, HK2, HMOX1, HMOX2, HSP90B1, HSPA5, HSPD1, HSPH1, HYOU1, ICAM1, ID2, IFI27, IGF2, IGFBP1, IGFBP2, IGFBP3, IGFBP5, IL6, INSIG1, IRF6, ITGA5, JUN, KDR, KRT14, KRT18, KRT19, L1CAM, LDHA, LDHB, LEP, LGALS1, LIMD1, LONP1, LOX, LRP1, LRP8, MAP4, MET, MIF, MMP13, MMP2, MMP7, MPI, MUC1, MXI1, NDRG1, NFIL3, NFKB1, NFKB2, NOL3, NOS1, NOS2, NOS3, NR3C1, NR4A1, NSG1, NT5E, ODC1, P4HA1, P4HA2, PAICS, PDGFB, PDK3, PFKFB1, PFKFB3, PFKFB4, PFKL, PFKP, PGAM1, PGF, PGK1, PGK2, PGM1, PIM1, PIM2, PINK1, PKM, PLAU, PLAUR, PLIN2, PLOD2, PNN, PNP, POLM, PPARA, PPAT, PROK1, PRPS1, PSMA1, PSMA2, PSMA3, PSMA4, PSMA5, PSMA6, PSMA7, PSMA8, PSMB1, PSMB10, PSMB11, PSMB2, PSMB3, PSMB4, PSMB5, PSMB6, PSMB7, PSMB8, PSMB9, PSMC1, PSMC2, PSMC3, PSMC4, PSMC5, PSMC6, PSMD1, PSMD10, PSMD11, PSMD12, PSMD13, PSMD14, PSMD2, PSMD3, PSMD4, PSMD5, PSMD6, PSMD7, PSMD8, PSMD9, PSME1, PSME2, PSME3, PSME4, PSMF1, PTGS1, PTGS2, QSOX1, RBPJ, RBX1, RELA, RIOK3, RNASEL, RP1, RPL36A, RPS27A, RRP9, SAT1, SEM1, SERPINB2, SERPINE1, SGSM2, SIAH2, SIN3A, SIRPA, SLC16A1, SLC16A2, SLC20A1, SLC2A1, SLC2A3, SLC3A2, SLC6A16, SLC6A6, SLC6A8, SORL1, SPP1, SRSF6, STC1, STC2, SYT7, TAGLN, TBPL1, TCEAL1, TEK, TF, TFF3, TFRC, TGFA, TGFB1, TGFB3, TGFBI, TGM2, TH, THBS1, THBS2, TIMM17A, TMBIM6, TNFAIP3, TP53, TPBG, TPD52, TPI1, TXN, TXNIP, UBA52, UBB, UBC, UBE2D1, UBE2D2, UBE2D3, UMPS, VEGFA, VEGFB, VEGFC, VHL, VIM, VPS11, VPS51, WTIP, XRCC5, XRCC6, ZNRD2
